Paper: PMC10859289
Source: Rummagene, which extracts columns of genes from supplementary tables. Genes are given as human symbols even where the study used another organism, and not in the table's order.

Column: main.nxml-Table_1-Primer
Genes (10): AQP1, AQP2, AQP3, AQP4, AQP5, AQP6, AQP7, AQP8, AQP9, GAPDH
